Paper: PMC5599565
Source: Rummagene, which extracts columns of genes from supplementary tables. Genes are given as human symbols even where the study used another organism, and not in the table's order.

Column: 41598_2017_6674_MOESM3_ESM.xlsx-Sheet1-Unnamed_0; 41598_2017_Article_6674.nxml--Cytokine
Caption: Dataset 2
Genes (11): IL1B, IL17A, IL5, IL4, IL13, CSF2, IL17F, IL3, IL2, IL10, IL6
